Source: Rummagene, which extracts columns of genes from supplementary tables. Genes are given as human symbols even where the study used another organism, and not in the table's order.

Genes (15): RPS26 RPS17 RPS19 RPS23 RPS21 RPS13 PSMD1 RPS15 RPS16 RPS25 RPS5 RPS18 RPS20 RPS27 RPS24
Column: 13643_2022_2109_MOESM2_ESM.docx-5-Library_Information_Science_Technology_Abstracts
Caption: Embase (Elsevier), Epistemonikos.org, and Information Science & Technology Abstracts (Ebsco) from 1999 to June **2**  Additional file 2. Search strategy for Medline, Science Citation Index Expanded, Social Sciences Citation Index, Current Contents Connect, Embase, Epistemonikos.org, and Information Science & Technology Abstracts

Paper: PMC9644550
